Paper: PMC9850907
Gene lists read by software from the paper's tables and supplementary files (Rummagene). Names were converted to human gene symbols, whatever the organism studied; row order is not kept.

Column: bi2c00583.nxml--upstream_regulator
Caption: The upstream regulators of the DEGs were checked (**Table 1**)  Upstream Regulators of Differentially Expressed Genes (DEGs) in AEG-1-C75S Hepatocytes Compared to AEG-1-WTaLPSIL-6diethylnitrosamineCEBPBIKBKBSREBF1YAP1IGF1CTNNB1FOSSREBF2SRCIL-2NOTCH2ROCK1PPARACDKN1AcorticosteronePPARGC1Alet-7IFNB1
Genes (18): CEBPB, CDKN1A, IL2, IRF6, NOTCH2, YAP1, IKBKB, CTNNB1, IGF1, IFNB1, FOS, PPARGC1A, SREBF1, PPARA, IL6, ROCK1, SRC, SREBF2
